Source: Rummagene, which extracts columns of genes from supplementary tables. Genes are given as human symbols even where the study used another organism, and not in the table's order.

Genes (16): ADAMTS5 CYLD DUSP1 DUSP10 DUSP11 DUSP9 GAPDH IL6 KLF2 MMP13 MMP3 MMP9 NFKBIA NKRF RELA TNFAIP3
Column: Data_Sheet_2.docx-0-Gene
Caption: evaluated using the 2–ΔΔCt method. The forward and reverse primer sequences are provided in **Supplementary Table S1**  Click here for additional data file

Paper: PMC7732619
